Paper: PMC11513486
Source: Rummagene, which extracts columns of genes from supplementary tables. Genes are given as human symbols even where the study used another organism, and not in the table's order.

Column: mmc1.xlsx-Table_S1-Unnamed_1
Genes (235): ABCB1, ABCC1, ABCG2, ACE, ACHE, ACP1, ADA, ADK, ADORA1, ADORA2A, ADORA2B, ADORA3, ADRA2A, ADRA2C, AGTR1, AHR, AKR1B1, AKR1B10, AKR1C1, AKR1C2, AKR1C3, AKR1C4, AKT1, ALDH2, ALOX15, ALOX5, ALOX5AP, AMPD2, AMY1A, APEX1, AR, ARG1, AURKA, AURKB, AVPR1A, AVPR2, AXL, BACE1, BCHE, BRAF, CA1, CA12, CA13, CA14, CA2, CA3, CA4, CA5A, CA5B, CA6, CA7, CA9, CAMK2B, CBR1, CCKBR, CCR1, CCR3, CD38, CD81, CDC25A, CDC25B, CDK6, CES2, CFTR, CHRM4, CHRNA7, CNR1, CSNK2A1, CTSA, CYP17A1, CYP19A1, CYP1A1, CYP1A2, CYP1B1, CYP26A1, CYP51A1, CYSLTR1, DAO, DAPK1, DRD4, EDNRA, EDNRB, EGFR, EIF4H, ELANE, EPHB4, EPHX2, ERBB2, ESR1, ESR2, ESRRA, F2, FAAH, FABP1, FABP4, FDFT1, FGR, FLT3, FLT4, FUCA1, G6PD, GBA1, GC, GCGR, GLO1, GLRA1, GPR35, GRK6, GSK3B, GSR, HK1, HK2, HMGCR, HRAS, HSD11B1, HSD11B2, HSD17B1, HSPA1A, HSPA8, IGF1R, IL2, INSR, ITGAL, KDM4E, KDR, LGALS3, LGALS4, LGALS8, LGALS9, LTB4R, LYN, MAOA, MAP3K8, MAPT, MDM2, MET, MGAM, MME, MMP12, MMP13, MMP2, MMP3, MPG, MPO, MYLK, NAE1, NEK2, NEK6, NMUR2, NOS2, NOX4, NPC1L1, NQO2, NR1H3, NR3C1, NR3C2, NUAK1, OGA, OGFRL1, OXTR, P2RX3, P2RY12, PABPC1, PARP1, PDE4D, PDE5A, PDGFRB, PFKFB3, PGR, PIK3CG, PIK3R1, PIM1, PKN1, PLA2G1B, PLA2G4A, PLG, PLK1, PLK4, POLB, PPARA, PPARD, PPARG, PREP, PTGDR, PTGDR2, PTGER1, PTGER2, PTGER3, PTGER4, PTGES, PTGFR, PTGIR, PTGS2, PTK2, PTPN1, PTPN11, PTPN2, PTPN6, PTPRF, PTPRS, PYGL, RORC, RPS6KA3, RXRA, S1PR2, SCD, SERPINA6, SERPINE1, SHBG, SLC10A2, SLC22A12, SLC22A6, SLC29A1, SLC5A1, SLC5A2, SLC5A4, SLC6A2, SLC6A4, SQLE, SRC, SRD5A2, SREBF2, SYK, TBXA2R, TBXAS1, TEK, TNF, TNKS, TNKS2, TOP1, TOP2A, TTR, TYR, VDR, XDH

Column: mmc1.xlsx-Table_S2-Unnamed_2
Genes (990): ABCB1, ABCC6, ABCC9, ABI1, ABO, ACAD8, ACE, ACE2, ACHE, ACKR3, ACP5, ACR, ACTB, ACTG1, ADAMTS2, ADCY10, ADCY5, ADCY6, ADIPOQ, ADIPOR1, ADM, ADRA1A, ADRA1D, ADRA2B, ADRB2, AEBP1, AGBL2, AGER, AGPAT2, AGRP, AGT, AHR, AHSA1, AHSG, AIMP2, AIP, AKAP11, AKR1A1, AKR1B1, AKR1C4, AKR1D1, AKT1, ALB, ALDH1A1, ALDH2, ALDH7A1, ALOX12, ALOX15, ALPL, ALPP, AMD1, AMFR, AMH, ANGPT1, ANGPTL2, ANGPTL4, ANGPTL7, ANKH, ANOS1, ANPEP, ANTXR2, ANXA1, ANXA2, APEX1, APLN, APOE, AR, ARCN1, ARHGEF3, ARMC5, ARSA, ARTN, ASAH1, ASIC2, ASRGL1, ATG5, ATG7, ATIC, ATP12A, ATP4A, ATP6V1G1, ATP6V1H, ATP7A, ATP7B, ATRNL1, ATXN1, B3GALT6, B3GAT3, BACH1, BANF1, BAX, BAZ1B, BCAR1, BCHE, BCL2, BDNF, BEST1, BGLAP, BGN, BHLHE40, BICD2, BMI1, BMP1, BMP15, BMP2, BMP2K, BMP3, BMP4, BMP7, BMPR1B, BRCA1, BRCC3, BRD2, BRS3, BSCL2, C1QTNF3, C1QTNF4, CA10, CA2, CA8, CALCA, CALCR, CALM1, CAMKK2, CANT1, CAP1, CASP1, CASP3, CASR, CAT, CAV1, CAV3, CAVIN1, CBFB, CBS, CCDC170, CCK, CCL11, CCL2, CCL20, CCL27, CCN6, CCR2, CCR5, CCT2, CD38, CD40, CD44, CD80, CDC73, CDH1, CDH23, CDK1, CDK9, CDX2, CEACAM1, CER1, CHAD, CHD7, CHST3, CIITA, CILK1, CIT, CLC, CLCF1, CLCN5, CLCN7, CLEC11A, CLIP2, CLOCK, CLU, CNR2, COASY, COL11A1, COL1A1, COL1A2, COL4A4, COL7A1, COL9A3, COMMD3-BMI1, COMP, COMT, CPE, CPT1A, CRBN, CREB1, CRHR1, CRK, CRP, CRTAP, CRX, CRY2, CSE1L, CSF1, CSF1R, CSF2, CSF3, CST3, CST5, CTC1, CTDP1, CTH, CTHRC1, CTNNB1, CTNND1, CTSB, CTSK, CTSZ, CX3CL1, CX3CR1, CXCL12, CXCL8, CXCR4, CXCR6, CXXC1, CXXC5, CYB5A, CYBB, CYP11A1, CYP11B1, CYP17A1, CYP19A1, CYP1A1, CYP1B1, CYP24A1, CYP27A1, CYP27B1, CYP2B6, CYP3A4, DAAM2, DBH, DBP, DCAF13, DCAF6, DCDC2, DCTN4, DDIT3, DDOST, DDR2, DECR1, DEPTOR, DGCR2, DICER1, DKC1, DKK1, DLL3, DLX5, DMD, DMRT3, DNASE1L3, DNER, DNM3, DOCK5, DOK6, DOT1L, DPEP1, DPP4, DRAM1, DSPP, DUSP14, DUSP6, EDNRA, EFEMP2, EGFR, EHMT1, EIF2AK3, EIF3K, ELAVL2, ELN, ENO1, ENPP1, EPHA2, EPHB2, ERCC6, ESR1, ESR2, ESRRA, ETFA, EXT1, EZH2, F10, F2R, FABP3, FABP4, FANCC, FASLG, FASN, FBLN5, FDPS, FES, FGA, FGB, FGF13, FGF17, FGF2, FGF21, FGF23, FGF8, FGFR1, FKBP10, FLCN, FLII, FLT3, FNDC1, FOS, FOSB, FOXA1, FOXO1, FOXO3, FRZB, FSHR, FTCDNL1, FTO, FYN, FZD4, G6PC1, GABPA, GALNS, GALNT3, GALT, GAPDH, GATA4, GBP1, GC, GCG, GDF11, GDF2, GFI1, GGCX, GGPS1, GH1, GHR, GJA4, GK, GLB1, GLO1, GLP1R, GLS, GNAS, GNE, GNRH1, GNRHR, GOLGA6A, GOLM1, GORAB, GORASP1, GPAA1, GPATCH1, GPBAR1, GPC6, GPD2, GPER1, GPLD1, GPNMB, GPR151, GPR35, GPR39, GPR42, GPR55, GPRC6A, GPX1, GRAP2, GREM2, GRN, GSN, GSR, GSTK1, GSTM1, GSTM3, GSTP1, GSTT1, GTF2B, GTF2H1, GTF2I, GTF2IRD1, H4C1, H4C11, H4C12, H4C13, H4C14, H4C15, H4C2, H4C3, H4C4, H4C5, H4C6, H4C8, H4C9, HAMP, HAP1, HBB, HBM, HDAC1, HDAC3, HDAC4, HDAC5, HFE, HGF, HIF1A, HIRA, HIVEP3, HJV, HLA-A, HLA-B, HLA-DQA1, HLA-DQB1, HMGA2, HMGCR, HMOX1, HNF1A, HNRNPL, HP, HPGD, HPGDS, HPRT1, HPSE, HS6ST1, HSD11B1, HSD11B2, HSD17B1, HSD17B2, HSD17B4, HSD3B2, HSD3B7, HSP90AA1, HSPB1, HSPB2, HSPB3, HSPD1, HSPG2, ICAM1, ID4, IDH2, IDUA, IFIH1, IFIT1, IFIT2, IFITM5, IFNB1, IFNG, IFNGR1, IFRD1, IFT122, IFT43, IFT52, IGF1, IGF1R, IGF2, IGFBP5, IGSF23, IL10, IL12A, IL12RB1, IL15, IL17A, IL17B, IL17D, IL1A, IL1B, IL1RN, IL20, IL27, IL3, IL32, IL33, IL34, IL37, IL6, IL6R, IL6ST, INPP4B, INS, INSL3, IRAK3, IREB2, IRF2, IRF5, IRS1, IRS2, ITGA1, ITGAV, ITGB1, ITGB2, JAG1, JAK1, JAK2, JUN, JUNB, JUND, KAT2A, KAT2B, KAT8, KCNH6, KCNJ8, KDM1A, KDM4A, KDM4B, KDM5A, KDM6B, KDM7A, KHDRBS1, KISS1, KISS1R, KIT, KL, KLF10, KREMEN2, LAMA3, LAMB3, LAMC2, LBP, LCT, LEP, LEPR, LETM1, LGMN, LGR4, LGR6, LIFR, LIMK1, LMNA, LOX, LPAR2, LPAR3, LRP1, LRP4, LRP5, LRP6, LRPPRC, LRRK1, LTA, LTB4R, LTF, MAB21L2, MACF1, MAFB, MALT1, MAP2K7, MAP3K1, MAP9, MAPK1, MAPK14, MAPK3, MAPK7, MAPK8, MARCHF11, MARK3, MAS1, MBL2, MCF2L, MCM6, MECOM, MECP2, MEN1, MEPE, METTL21C, METTL3, MGLL, MGME1, MGP, MIER1, MITF, MLPH, MLXIPL, MMEL1, MMP1, MMP13, MMP14, MMP17, MMP2, MMP3, MMP9, MOK, MRGPRX1, MRGPRX3, MRGPRX4, MRPL49, MSC, MST1, MST1R, MSTN, MT-ATP6, MT1G, MTHFR, MTNR1B, MTOR, MUC1, MUC16, MYC, MYDGF, MYOG, NAMPT, NAT10, NCF1, NDUFAB1, NDUFAF1, NELFA, NELL1, NFATC1, NFE2L2, NFKB1, NFKB2, NFKBIA, NGLY1, NHERF1, NHP2, NIPA2, NKRF, NLRP3, NNAT, NOD2, NOG, NOP10, NOS3, NOTCH2, NOX1, NOX4, NPNT, NPY, NR0B1, NR1I2, NR3C1, NR4A1, NR5A1, NRIP1, NSD1, NSD2, NSMF, NTRK1, NTS, NUP62, OGN, OR2AG1, OSBPL1A, OSCAR, OSTM1, OXA1L, OXCT1, OXER1, P2RX7, P4HB, PADI1, PAEP, PAH, PARK7, PARN, PCCA, PCCB, PCNA, PCSK7, PDE11A, PDE5A, PDE8B, PDIA2, PDIK1L, PDLIM3, PDLIM4, PERCC1, PEX12, PFN1, PGLS, PHF20, PHGDH, PIEZO1, PIGT, PIK3CA, PIK3CB, PIK3CD, PIK3CG, PIP5K1B, PIR, PKM, PKN3, PLEK, PLEKHA1, PLEKHO1, PLG, PLIN2, PLIN4, PLK3, PLOD1, PLOD2, PLS3, PLXNA2, PLXNA3, PMM2, PNP, POF1B, POLD1, POLDIP2, POLG, POLG2, POMC, PON1, POR, POSTN, POU2AF1, PPARA, PPARG, PPARGC1A, PPBP, PRDM2, PRDM5, PRDM6, PRDX3, PRKAA1, PRKAA2, PRKAB1, PRKACA, PRKAR1A, PRKCD, PRL, PRLR, PRMT1, PROK2, PROKR2, PROP1, PSAT1, PSMA2, PSMA5, PTCH1, PTEN, PTGER4, PTH, PTH1R, PTHLH, PTK2B, PTMA, PTN, PTPN11, PTPRF, PTRH1, PTX3, PUM1, PYCR1, PYY, QPCT, RAB31, RAB3GAP1, RAB7B, RABGEF1, RAN, RAP1A, RAPGEF5, RARG, RARRES2, RBP4, RCBTB1, RECQL4, RELA, REN, RETN, RFC2, RICTOR, RMND1, RNF19A, ROR2, RORA, RPGR, RPL11, RPL29, RPL31, RPLP0, RPS5, RRM2B, RSPO1, RSPO3, RSU1, RTEL1, RUNX1T1, RUNX2, RUNX3, RXFP2, S100A12, S100A4, S100P, S1PR2, SAA1, SALL1, SALL4, SAMD4A, SATB2, SBDS, SEC14L2, SELENOP, SEM1, SEMA3A, SEMA6A, SEPTIN4, SERPINA1, SERPINE1, SET, SETD2, SETD7, SFRP1, SFRP4, SGMS2, SH3PXD2B, SHBG, SIGLEC15, SIRT1, SIRT2, SIRT3, SIRT6, SLC11A2, SLC12A1, SLC12A3, SLC22A11, SLC25A19, SLC25A20, SLC25A4, SLC26A2, SLC2A1, SLC34A1, SLC37A4, SLC41A1, SLC51A, SLC7A1, SLC7A7, SLCO2A1, SLCO6A1, SLIT3, SLPI, SMAD1, SMAD2, SMAD3, SMAD4, SMAD5, SMAD6, SMAD7, SMAD9, SMARCA1, SMPD1, SMS, SMUG1, SMURF1, SMURF2, SNCA, SNX10, SOAT1, SOD1, SOD2, SOST, SOX4, SOX6, SOX9, SP1, SPARC, SPI1, SPIB, SPP1, SPRY1, SPRY4, SPTBN1, SQOR, SQSTM1, SRC, SRM, SRY, SSTR4, ST3GAL4, STARD3, STAT1, STAT3, STING1, STK24, STOM, STRA6, SUFU, SULT2A1, SVIL, SYN2, SYT1, TAC1, TAC3, TACR3, TAT, TBC1D8, TBL2, TCF4, TCF7, TCF7L2, TERF2IP, TERT, TESMIN, TET1, TET2, TFRC, TGFB1, TGFB3, TGFBR1, TGM2, THSD4, THSD7A, THY1, TIMP1, TIMP2, TINF2, TIPE2, TLN1, TLR4, TM7SF2, TMCO1, TMEM135, TMEM165, TMEM64, TNF, TNFRSF11A, TNFRSF11B, TNFRSF1A, TNFRSF1B, TNFSF11, TNFSF13B, TNFSF15, TNPO3, TOB1, TONSL, TP53, TPH1, TPI1, TPM4, TRAF3, TRAF4, TRAF6, TRIM16, TRIO, TRIP11, TRPS1, TRPV1, TRPV4, TSC22D3, TSPAN5, TTK, TTR, TUBA1B, TUBB3, TUG1, TWIST1, TWNK, TXNRD1, U2AF1, UBE2K, UBE2Z, UGT2B17, USB1, USE1, USP8, VAMP7, VANGL1, VCAM1, VCL, VDR, VEGFA, VKORC1, VPS13B, VPS35, VPS53, WDR1, WDR11, WDR19, WDR35, WIF1, WLS, WNK1, WNK4, WNT1, WNT16, WNT3A, WNT5A, WNT5B, WRAP53, WRN, WT1, WWOX, WWP1, WWTR1, XXYLT1, XYLT2, ZBTB20, ZBTB40, ZDHHC13, ZFPM2, ZGLP1, ZMPSTE24, ZNF143, ZNF266, ZNF384, ZNF410, ZNF423, ZNF469
